Paper: PMC9284190
Source: Rummagene, which extracts columns of genes from supplementary tables. Genes are given as human symbols even where the study used another organism, and not in the table's order.

Column: ADVS-9-2200415.nxml--Marker
Caption: we changed some of the antibodies for better performance in tissues (Tables 2 , **3**)  FAST antibodies for staining of paraffin‐embedded tissue sections (FFPE)EpCAMEGFRHER2ER (ESR1)PR (PGR)Ki67CK7MUC1TROP2GATA3CD45CD68CD31CD34CD8SMA
Genes (12): CD34, CD68, CD8A, EGFR, ERBB2, GATA3, KRT7, MUC1, PECAM1, PTPRC, SMN1, TACSTD2
